Paper: PMC3410888
Source: Rummagene, which extracts columns of genes from supplementary tables. Genes are given as human symbols even where the study used another organism, and not in the table's order.

Column: pone.0039284.s010.xls-Hit_List-Table_2_Candidate_Hit_List
Caption: Supplementary tables. (XLS)  Click here for additional data file
Genes (200): ABCA2 ACAP2 ACTB ACTR8 ADORA3 ANGEL1 ANKFY1 ANLN ANXA1 AP1M1 AP1S2 API5 APOA1 ATP5F1A ATP6V0A1 BGN BPIFA2 BUD31 C11orf68 C4B CAPN15 CCAR1 CCDC117 CCDC120 CCDC7 CCS CDK14 CDK18 CDKL5 CDY1 CEACAM5 CHCHD5 CHEK1 CHSY1 CIMIP2A CLINT1 CNOT9 CNTN2 COBL COBLL1 COPB2 COX6A2 CTRB1 CYLC1 CYP4V2 DCAKD DDX46 DHX40 DNAJA1 DNAJC5B DOCK5 EEF1E1 EFCAB8 EIF4G2 EVL FAM174A FAM53C FANCI FKBP1A FMO3 FSCN3 FZD6 G6PC3 GLB1L2 GLYATL1 GMPS GP1BB GPAA1 GPM6B GPN2 GPR162 GPX5 GTF3A HNRNPAB HPX HTR3E IFITM1 IFITM3 IFT122 IGDCC3 IL10 IL17D ING2 INTS6 IRF2 ISOC2 ITGAE IVNS1ABP KCND3 KCTD18 KNL1 LDAH LGALS3BP LMF2 LPO LRRC17 LYPLA2 LYST MANEAL MRM1 MRPL48 MUC1 MYRIP N4BP1 NAPA NAT14 NCR3 NDUFV1 NTSR2 NUMB NUP85 OPN1SW OVOL2 PAICS PCF11 PGAP1 PIK3R3 PIK3R4 PLCXD2 POLE POLR2D PPP1R3B PRL PRRC2A PRRT3 PTGFRN PYCR2 RFWD3 RGS18 RGS4 RHAG RHBG RNASEK RNASEL RNF213 RPGRIP1 RPL18A RPL23A RPL27 RPL35 RPP14 RPS2 RPS28 RPS29 RRAGD RSU1 RUNDC3A SCO2 SCPEP1 SELENBP1 SFPQ SHISA5 SHPK SIRT3 SLC1A4 SLC22A23 SLC25A51 SLC36A2 SLC49A4 SLC5A1 SLITRK6 SMARCD2 SOWAHC SPNS3 SRSF2 SYT8 TAC1 TARBP1 TAS2R10 TBC1D1 TCF25 TEKT4 TIFA TMCO6 TMEM164 TMEM216 TMEM45B TNFRSF10C TRAPPC10 TRMT44 TROAP TRRAP TXNRD2 UBE2H UIMC1 ULBP2 VAPB VPS4B VTA1 WDR6 YEATS4 ZBTB45 ZMYM6 ZNF184 ZNF407 ZNF580 ZNF584 ZNF678 ZNF80 ZRANB1

Column: pone.0039284.s010.xls-Novel_Hits-Table_3_Novel_Hits
Caption: Supplementary tables. (XLS)  Click here for additional data file
Genes (74): AP1S2 APOA1 BGN BPIFA2 BUD31 CBARP CCAR1 CDY1 CEACAM5 CHCHD5 CHEK1 CLINT1 CNOT9 COBLL1 CORO2B CYP4V2 DCAKD DHX40 DNAJC5B EEF1E1 EIF4G2 EVL FKBP1A FMO3 GPAA1 GPR162 GPX5 HPX HTR3E IFITM1 IL17D ING2 INTS6 LDAH LPO MANEAL MRPL48 NAPA NAT14 NDUFV1 OPN1SW OVOL2 PAICS PCF11 PGAP1 PPP1R3B PRL RFWD3 RHAG RPL18A RPP14 RPS2 RSU1 SLC1A4 SLC22A23 SLC49A4 SLITRK6 SMARCD2 SOWAHC SPNS3 SRSF2 TAC1 TARBP1 TAS2R10 TEKT4 TMEM216 TMEM45B TRAPPC10 ULBP2 VPS4B ZBTB45 ZNF184 ZNF584 ZNF80

Column: pone.0039284.s010.xls-HIV_Overlap-Table_4_Overlap_with_HIV_regulators
Caption: Supplementary tables. (XLS)  Click here for additional data file
Genes (39): ANKFY1 ATP6V0A1 CCAR1 CHST1 CLTA DDO DDX49 DUSP16 EGFR FAM178B HIBCH IKBKG MAT2A MRPL24 NR0B2 NUP62 NXF1 PCSK6 PLK1 POLE PRKX PSME2 RAPGEF1 RBM25 RNASEL RPL10A S100A1 SERPINB6 SF3B2 SLC10A1 SLC2A13 SPG7 SRSF2 SSR1 STXBP1 UBE2H VPS4A ZCCHC17 ZNF292

Column: pone.0039284.s010.xls-Integrated_Data-Table_5_Functional_Classes
Caption: Supplementary tables. (XLS)  Click here for additional data file
Genes (125): ABCA2 ACAP2 ACTB ACTR8 ADORA3 ANGEL1 ANKFY1 ANLN ANXA1 AP1M1 API5 ATP5F1A ATP6V0A1 C11orf68 CAPN15 CCDC117 CCDC120 CCDC7 CCS CDK14 CDK18 CDKL5 CHSY1 CIMIP2A CNTN2 COBL COPB2 COX6A2 CTRB1 CYLC1 DDX46 DNAJA1 DOCK5 FAM174A FAM53C FANCI FSCN3 FZD6 G6PC3 GLB1L2 GLYATL1 GMPS GP1BB GPM6B GPN2 GTF3A HNRNPAB IFITM3 IFT122 IGDCC3 IL10 IRF2 ISOC2 ITGAE IVNS1ABP KCND3 KCTD18 KNL1 LGALS3BP LMF2 LRRC17 LYPLA2 LYST MRM1 MUC1 MYRIP N4BP1 NCR3 NTSR2 NUMB NUP85 PIK3R3 PIK3R4 PLCXD2 POLE POLR2D PRRT3 PTGFRN PYCR2 RGS18 RGS4 RHBG RNASEK RNASEL RNF213 RPGRIP1 RPL23A RPL27 RPL35 RPS28 RPS29 RRAGD RUNDC3A SCO2 SCPEP1 SELENBP1 SFPQ SHISA5 SHPK SIRT3 SLC25A51 SLC36A2 SLC5A1 SYT8 TBC1D1 TCF25 TIFA TMCO6 TMEM164 TNFRSF10C TRMT44 TROAP TRRAP TXNRD2 UBE2H UIMC1 VAPB VTA1 WDR6 YEATS4 ZMYM6 ZNF407 ZNF580 ZNF678 ZRANB1

Column: pone.0039284.s010.xls-ISG_s-Table_7_ISG_Data_Set_Crossover
Caption: Supplementary tables. (XLS)  Click here for additional data file
Genes (20): AIM2 ANKFY1 ANKRD22 GTPBP1 IFITM3 IL6ST IRF2 IRF9 NAPA PRKD2 PTMA PUS1 SLC25A30 STARD5 STEAP4 SUN2 TAP2 TMEM268 TMEM51 USP18
